Paper: PMC6509777
Source: Rummagene, which extracts columns of genes from supplementary tables. Genes are given as human symbols even where the study used another organism, and not in the table's order.

Column: 12967_2019_1884_MOESM1_ESM.docx-4-Genes
Caption: patients at the Zhejiang Institute of Hematology (ZIH) in Zhejiang Province, China. Between March 20**1**  Additional file 1. Supplementary methods and data
Genes (490): ABCA1, ABL1, ACAT1, ACLY, ACTR10, ACTR2, ACTR3, ADA, ADAP2, ADARB1, ADCK2, ADCY7, AGPAT3, AGRN, AHSA1, AIDA, AIMP2, AKAP7, AKR7A2, ALDH3A2, ALDH9A1, ALMS1, AMPD2, ANKLE2, ANKRD10, ANKRD11, ANKRD40, ANP32E, APAF1, APOL3, ARCN1, ARF6, ARFIP1, ARHGAP19, ARHGEF7, ARID5A, ARL6IP5, ARPC1B, ARPC5, ASAP1, ASB13, ATF1, ATF4, ATP5F1C, ATP5F1E, ATP5PB, ATP6V0E1, ATP6V1A, ATP6V1D, ATP6V1E1, ATRN, ATXN2L, AURKAIP1, AUTS2, BAG4, BAZ2A, BCL2L13, BECN1, BIN2, BLNK, BLVRA, BMP1, BRCC3, BRD1, BRD2, BTK, C1GALT1C1, C5, CACYBP, CALML4, CANT1, CBX1, CCR2, CCT3, CCT5, CD180, CD1D, CD300A, CD36, CD81, CD93, CD99, CDC123, CDIPT, CDK16, CDK9, CEP55, CHCHD3, CHD4, CHMP5, CIDEB, CISD1, CKLF, CLCN3, CLCN6, CLTC, CNDP2, COMMD10, COPB2, COPS6, COPZ1, COQ2, COX5A, COX7A2, CPNE3, CPPED1, CPT2, CREBL2, CRK, CRLF3, CSNK1E, CTDP1, CTSZ, CX3CR1, CYB5B, CYB5R1, CYB5R4, CYBRD1, CYP1A2, DAP3, DCTN2, DCTN6, DDX23, DENND3, DERA, DHRS7B, DNAH3, DNAJC13, DNM1, DR1, DTX4, DUSP10, DYNC1I2, EBLN2, ECHDC1, EDEM3, EEA1, EGLN1, EIF2AK3, EIF2B1, EIF2S1, EIF2S2, EIF3K, EIF4E2, ELL, ELOB, ELP4, ENOPH1, ENOX2, ENTPD1, EPB41L2, EPM2AIP1, ERLIN2, ETFA, FAM120A, FAR2, FBRS, FBXL5, FDFT1, FGD2, FGL2, FH, FIBP, FKBP3, FPGT, FUCA1, FYB1, G3BP1, G6PD, GABARAPL2, GCA, GHITM, GIMAP6, GLOD4, GLRX, GLRX2, GLT8D1, GNA15, GNL1, GNPDA1, GNS, GOLGA5, GPD1L, GPN2, GPN3, GPR153, GRB2, GSN, GTF2H5, H2AZ1, HDAC9, HDDC2, HEATR3, HEXB, HIC2, HIGD1A, HK1, HMBOX1, HMGN4, HMGXB3, HPRT1, HTATIP2, IARS2, IDE, IDH1, IDH3A, IFIH1, IFIT5, IFT122, IL11RA, IL17RA, IMMT, IMPA2, INO80D, IP6K2, IRF2, ITFG1, ITGAM, JAK3, JARID2, JTB, KCTD12, KDM3A, KLHL12, KLHL24, KPNA1, LACTB2, LMO2, LRRC37A3, LSM5, LSM6, M6PR, MAPK1, MARCKSL1, MCOLN1, MCTS1, MDH1, ME2, ME3, MEF2C, MEGF9, METTL9, MGAT2, MICAL2, MKKS, MLX, MMD, MPPE1, MRPL15, MRPL18, MRPL34, MRPS14, MRPS28, MSL1, MSL3, MTMR9, MYL12B, NADK, NAGK, NAIP, NARS1, NBR1, NDFIP1, NDUFA2, NDUFA6, NDUFAB1, NDUFAF1, NDUFB1, NDUFB3, NDUFB5, NDUFB6, NDUFS1, NDUFS2, NDUFS6, NDUFS7, NECAP2, NKTR, NMI, NMT1, NOP2, NPTN, NRGN, NSF, NSUN6, NUP37, OAZ1, OPN3, ORMDL2, OSBPL11, OSTM1, PAK1, PAK2, PANK2, PAPOLA, PARK7, PARP6, PCMT1, PCTP, PCYOX1L, PDCD6IP, PDE4D, PDHB, PECAM1, PF4, PGAM1, PGLS, PHTF1, PIGK, PIK3CD, PLCL2, PLEKHA5, PLPBP, PNPO, POFUT2, POLD3, POLR1C, POLR2G, POU2F1, PPA2, PPBP, PPCS, PPID, PPM1G, PPP1CC, PPP2R5C, PPT1, PRDX3, PRKAR1A, PSMA2, PSMA4, PSMA5, PSMA7, PSMB2, PSMB3, PSMB4, PSMB6, PSMD1, PSMD14, PSMD7, PSMD8, PSMD9, PSME1, PSMF1, PSMG2, PSRC1, PTGES3, PTGS1, PTPRO, QDPR, RAB31, RAB7A, RB1, RBBP6, RCAN1, RECK, RER1, REV3L, RGS10, RHOH, RHOT1, RIPOR2, RMI1, RNMT, RPE, RPGR, RPL36A, RSU1, SAMD4B, SCP2, SDHA, SDHB, SDHD, SEC23B, SEC23IP, SEMA3F, SENP2, SERPINB9, SETD3, SFSWAP, SIDT2, SIPA1, SKAP2, SLC25A24, SLC25A40, SLC25A5, SLC35A1, SLC35A5, SLC4A1AP, SMAD2, SMAP1, SMC1A, SNAP23, SNAPC5, SNF8, SNRPD3, SNRPG, SNX17, SNX3, SNX6, SORT1, SOX12, SP1, SPCS3, SPRY2, SRD5A1, SRI, ST8SIA4, STAM2, STAMBP, STARD7, STMN3, STX7, SUCLA2, SUCLG1, SURF1, TAF9B, TALDO1, TBC1D1, TBC1D22A, TBL1X, TCEAL4, TDP2, TDRD7, TEX2, TFDP1, TGIF1, TINF2, TM9SF2, TMCO1, TMCO6, TMED10, TMEM184C, TMEM33, TMEM9B, TMPO, TMT1A, TMX1, TOR1AIP1, TPM4, TPST2, TRADD, TRAF3IP3, TRAF5, TRAFD1, TRAPPC3, TRIP4, TSNAX, TSPAN32, TST, TTF1, TUBA4A, TXNL4A, UBE2A, UBE3C, UBR5, UCP2, UNC50, UQCR11, VCAN, VCP, VNN1, VPS13D, VPS26A, VPS35, VPS41, VRK2, VTI1B, WASHC3, WDR48, WDR7, WDR74, WIPF1, WSB2, YWHAB, ZBTB1, ZBTB17, ZBTB38, ZBTB5, ZMPSTE24, ZMYM5, ZNF143, ZNF254, ZNF292, ZNF318, ZNF331, ZNF337, ZNF395, ZNF432, ZNF839, ZSCAN18
